Source: Rummagene, which extracts columns of genes from supplementary tables. Genes are given as human symbols even where the study used another organism, and not in the table's order.

Genes (5): CD14 CD34 NT5E PTPRC THY1
Column: scrt11.nxml--Unnamed_0
Caption: activated cell sorting (FACS) analysis. It was revealed that all MPCs were negative for CD**1**  Surface epitope phenotype of bone marrow-, tonsil-, muscle-, and dental pulp-derived mesenchymal progenitor cells*CD14CD34CD45CD73CD90CD105

Paper: PMC2905087
